Source: Rummagene, which extracts columns of genes from supplementary tables. Genes are given as human symbols even where the study used another organism, and not in the table's order.

Genes (64): LMNA, PYROXD1, POPDC1, SGCD, GMPPB, ANO5, GOSR2, FHL1, FKTN, DMD, CAPN3, CHKB, SYNE2, LARGE1, COL6A3, DNAJB6, TNPO3, POMGNT2, EMD, DPM3, GGPS1, TCAP, DNM2, CAV3, POMK, JAG2, HMGCS1, LRIF1, TMEM43, HMGCR, SGCB, SELENON, HNRNPDL, TOR1AIP1, POGLUT1, TTN, TRIM32, COL6A2, COL6A1, DYSF, INPP5K, POMGNT1, LIMS2, TRAPPC11, SGCG, RXYLT1, ITGA7, POMT1, MSTO1, LAMA2, SMCHD1, COL12A1, SYNE1, FKRP, B4GAT1, CRPPA, POMT2, SGCA, PLEC, DTNA, DAG1, B3GALNT2, POPDC3, SNUPN
Column: v1.xml-Table_2-Gene

Paper: PMC13674580
